Paper: PMC9748643
Source: Rummagene, which extracts columns of genes from supplementary tables. Genes are given as human symbols even where the study used another organism, and not in the table's order.

Column: Supplementary_Data2.pdf-5-Gene_symbol
Caption: genes between subset one and two are defined as the potential targets for miR-142-3p (**Table SIV**)  Overlapped 12 potential genes between subset one and subset two
Genes (10): KCNJ3, KCNA2, TOX, GBP6, TNIP3, PELI3, CNTN2, DRD2, MSTN, FMOD
